Paper: PMC8599035
Gene lists read by software from the paper's tables and supplementary files (Rummagene). Names were converted to human gene symbols, whatever the organism studied; row order is not kept.

Column: izab116_suppl_supplementary_material.docx-1-TABLE_S2_Genes_Primarily_Expressed_by_Individual_Cell_Types_in_the_Intestine_According_to_Single-Cell_RNA_Sequencing_Data9
Caption: ≥7.7 Samples that passed QC (n = 226 samples) from 74 patients were sequenced (**Supplementary Table S1**)  Click here for additional data file
Genes (17): TPSAB1 COL3A1 OSM HTR3E AQP8 CHI3L1 THY1 GZMH PTGDR2 TBX21 DERL3 PDGFD SOX6 HDC IFNG S100A8 IL17A

Column: izab116_suppl_supplementary_material.docx-5-B_Ileum_2
Caption: ≥7.7 Samples that passed QC (n = 226 samples) from 74 patients were sequenced (**Supplementary Table S1**)  Click here for additional data file
Genes (31): STEAP4 SLC7A11 SAA2 SAA1 GBP1 S100A8 LILRA2 TREM1 S100A9 CEACAM4 CDC25B GZMB ADM FPR1 PLAUR NAMPT BAIAP3 ESPL1 MMP12 LILRA5 CREB5 IL1B HCAR2 FCGR3A CSF3R CEACAM3 MMP1 OSM FCGR2A HCAR3 WNT5A
